Gene lists read by software from the paper's tables and supplementary files (Rummagene). Names were converted to human gene symbols, whatever the organism studied; row order is not kept.

Genes (30): UQCRH, UQCR11, UQCRC1, NDUFB6, NDUFB5, NDUFS7, NDUFS6, NDUFS2, NDUFB8, ACAA2, NDUFS3, ACADM, HADHB, NDUFS5, CPT2, NDUFS1, ACSL5, NDUFA10, ECHS1, UQCRFS1, ECI1, ACADVL, ACSL1, HADHA, CYC1, COXFA4, NDUFA9, NDUFB9, NDUFAB1, NDUFS8
Column: v1.xml-Table_2-Pathway

Paper: PMC5411319
